Paper: PMC8649869 (part 4 of 4)
Gene lists read by software from the paper's tables and supplementary files (Rummagene). Names were converted to human gene symbols, whatever the organism studied; row order is not kept.

Column: EMMM-13-e14351-s008.xlsx-Depleted_barcodes_in_IR_CR-Unnamed_37; EMMM-13-e14351-s001.xlsx-Depleted_Barcodes_in_IR_CR-Common_elements_in_CR_toto_IR_toto_subtract_the_gene_list_of_Huh7-Partenal_with_acute_Sorafenib_treatment
Caption: Sorafenib resistance, and a total of 1,072 genes were identified (Appendix Fig S1E; Dataset **[Link]**)  Dataset EV2  Click here for additional data file
Genes (1062): SLC6A16 EPHA5 MUSK HSPB1 CDH5 LRGUK TAF5 MEGF11 CCNT2 NPR1 PPP1R3A GLRX2 BRCA1 PCYOX1 KCNE3 IMMT SLC25A12 DLST NDUFS8 ACADL CLEC4G PIM1 CERS2 SLCO4A1 ATP2A1 KCNA10 FUT3 GNPAT TMT1A KCTD13 LILRA2 PRODH2 CRK LIPT1 STK32B PON3 ATP8B2 MEGF10 GPNMB GGT5 TJP2 GLOD4 HOGA1 NRN1L LMBRD2 SLC15A3 METTL6 NDUFV2 EFNB1 GSTK1 CA9 FRRS1 AOC3 CBX5 TARS1 FXYD6 LPIN3 BORCS7 CYP4B1 TIMM10 KDM6B FUCA2 CAMK2N1 HSCB GUCY1B1 ATP6V1G3 ULK2 ALAS1 SLC35F5 PPP1R1B SLC30A3 ALG10 CHORDC1 NAALADL2 PREB NT5C3A AIRE OR6C74 RPL5 KMO GGT1 TENM1 CHEK1 ALG6 UBE2I RTP2 CAT MRRF MAP3K20 TST MAK SOAT1 RPL30 CRYZ GGPS1 CBX4 MINPP1 FAM162A NHERF1 IL17RA RGCC AIFM3 NDUFAF1 GLT1D1 NALCN PAFAH1B1 SHH METTL17 BLVRA TLN1 CBS SFMBT2 CHIT1 AQP7 STYK1 HMOX1 KCNQ3 SLC35A3 CNIH3 ARSI CYP46A1 SACM1L DMAP1 AADACL2 B3GNT5 SLC7A1 SLC10A6 UPB1 RAB11B ROCK1 CLDN2 IFITM3 SIRT6 GDPD3 NPC2 B4GALT5 CHIA BCL10 ULK3 ATP6V0C NDUFB8 CA7 NRBP1 ADCK5 FZD8 GK SLC6A3 MTA2 CAMK2N2 PLA2G3 ARMH4 SLC9A9 AMT PFKM BEST1 CYP21A2 KCNN1 SLC10A2 HLCS NDUFA13 PGD CCND1 B3GALNT1 DGAT1 SLC12A2 RTN4IP1 STEAP2 LYZL1 APOE CSPG5 TRPV4 TOMM34 STK17A SULT6B1 PIK3C2G SLC8A3 CEP43 FZD10 AMD1 FGR PHGDH GLB1L3 SLC9A1 NRSN2 STK3 ABCD2 CD40LG KCTD21 CHP1 GALNTL5 SPINT1 MBD5 SLC25A5 SLC25A29 SLC35A2 PGM5 LAT PRTG SNX6 NDUFB7 GCKR AGER DNMT1 LRRTM2 CLDN14 GPR107 SLC2A10 HLA-DQA1 GCNT1 NGFR SLC44A3 PARP14 SOAT2 CDH26 MRPL30 SELL PCDH17 LPCAT1 CERKL MAGT1 CLN8 GGT7 CASS4 IRAK4 WWTR1 LTA GALNS MTG2 IFNLR1 TET2 LPAR4 CHST6 CCNK SMPD1 COMTD1 AGPAT2 OXSM GP9 LTK CAD FADS3 MRPS30 ACOT8 HSD11B1 DAGLA SULT1B1 DDAH1 APOF PIK3R2 IGSF1 CLDN23 CTNNB1 OGG1 EXT1 SDC3 RPS6KA2 SOCS1 CYP4F22 MANBA CACNA2D2 OR51F1 COL25A1 CASP3 GSTA1 ACSM2A CRAT TSSK6 TNRC18 HCK NDUFS2 PRPF31 PI4K2B RAF1 THBD WHR1 KCND1 TMEM47 GABRB3 TSPAN8 MTUS1 CHD1 ST8SIA6 GALNT17 SLC2A11 VRK3 KAT6A DHDDS TFB1M HECTD2 PDE1C ABHD13 DSC3 NUDT17 SLC16A14 PYDC1 MCL1 CCNH MMUT THNSL2 TRMT61A SLC1A1 SLCO1B1 ACADSB GRHPR CLPX ECI1 PRELID1 GUCY2F MFRP CSMD1 CD46 CACNA2D4 PDHB NMNAT1 LALBA NLN MAGI1 SPN CEACAM20 NT5C2 SATL1 AVL9 DOK7 LATS2 TDG PRKDC CHCHD7 ACOT7 ALKBH2 HERC2 BTD STK4 PCBD1 TRPM1 ACOT4 PLXNB1 GLT6D1 ATP6V1A NPR2 NME5 AKR7A2 MTF2 CD47 COX7B2 SMAD4 PRRG1 PRDX2 ADIPOQ MAPK9 CDH22 EVC2 APOB BAK1 LAIR1 ABCC4 MIX23 MMP17 MAT1A SLC7A13 F11R B3GALT5 LTA4H PSMB6 TRPC7 ATAD3B SCN2A RAD50 KDM5C SPPL2B GLT8D1 CYP51A1 AKAP8 CD7 EDF1 TSSK4 SLC6A1 SLC9A4 ADHFE1 IDS IFI27L1 CDK4 KNCN PCYT1B DVL1 TNFRSF10C DOLK RBP4 MCAT BMPR1A COMT SV2A MGLL AHCY CMTM4 BCR PTPRR CNTNAP4 SLC6A20 PDE8B DNMT3B CAV1 INPP5E VCAM1 FTSJ3 SIGLEC12 MAPK8 GLB1 HS6ST3 SGF29 ABAT APEX2 HPSE2 NAA50 PPCS CDH19 ATP4B PSTK PRKAG1 ATP6V1B2 ENHO PDE11A CHI3L1 ITGA2B RUNX1 DEGS2 CDK20 TNFRSF10A PHRF1 NSUN2 PDCD1LG2 RMDN3 GRK4 LOC102724197 GSTO1 LMTK1 SLC12A6 IQGAP1 PHYHIPL APOA1 ZAP70 KCNE1 LPAR3 MYO3A FGFR2 EXOSC10 SLC7A3 PDPN ATP5ME LYG1 PLCD3 IL23R MRM1 ATP4A SOD2 FN3K PRMT7 CHST13 ALG9 SLC38A5 SLC30A4 UQCR10 INMT ITGAL SLC2A14 SLC4A5 CDADC1 CYP2F1 XYLT2 CLEC4F HAGH DCBLD1 GALNT14 PHYH ECHDC3 TH HLA-DQB1 TKFC GLYR1 TGFB3 UGDH ACOXL CACNG6 EPHA2 RPL10A BCL2 SMNDC1 PPP2R1A KIR2DL3 GRIA2 PACSIN2 ENPP7 CNDP2 CD28 PRDM10 ALK CYP2S1 MRPS35 IL2RA GLB1L2 CHST4 PRKCA SLC6A12 CDS2 ATP6V1D MPL MPV17L2 ATP1B1 RAPGEF4 N4BP2 TLCD3A ENPP6 MALT1 PIP4K2B FPGS PRDX1 MLANA MTX1 TSPO NUDT15 ECHDC2 KCNJ8 FCSK PTPRH CD24 VSIR HIGD2A PSEN2 MOXD1 NETO1 CD22 AVPR1A GLUD1 FGFR4 CCNB2 OGT ABCC12 ADIPOR1 IGFBP1 ARSF MFSD11 MUC4 LPIN1 SLC25A21 DCTN1 ABCC11 CSF1R CCK PLCB3 LMNA ACACA GTPBP3 PRSS21 HAGHL OCIAD1 AOC2 NAGS ACSM2B PHF23 HACL1 JADE1 P2RX3 EPHA1 UGGT2 NOS1 ATR DLG4 L1CAM EGFR ALS2 PDE4A CHD4 FCMR SRD5A3 RIOX2 TECR ITGA4 GNG3 CSF2RB THAP12 GBE1 SLC39A1 RPS6KB1 ATP6V1E1 SLC36A1 CCNB1 RFK CDK8 CALR DCLK2 STARD4 PDE1A COX6C CDKN2C RAPGEF1 ENO3 NAT10 GRIN2B ATPAF1 CCT7 GPX6 RHBDD1 PAH FLVCR1 CEACAM19 NDUFAF4 HDAC6 ZBTB17 SRPK3 FITM2 FES TMPRSS11A SRD5A2 ASRGL1 B4GALT7 CNGA4 CACNA1F PGGHG HUWE1 CLYBL PRPS1L1 GUCY1A1 AFAP1L2 METTL2B TDRD5 ATP6V1G1 CD79B PLK3 SBK3 ANG ATP5MG KCNMB1 L3MBTL2 PLD1 GPD1 ST6GALNAC5 KIR2DL2 CRYM ECEL1 ATP13A4 FXYD4 CA6 OXSR1 CEPT1 ST3GAL1 MBOAT7 PRKRA CDK14 BPNT2 SCN11A LCTL NEDD4 MSMO1 CHST9 NEK7 KCNA4 COQ3 MYLK4 GPC3 TLR7 PRMT3 METTL5 CAMK1G TPH2 SLC66A1 KCNS3 MAP3K2 FCGRT MANEAL FA2H HPSE TXNDC15 SDHA GCK EARS2 ATP1A4 SOD1 RAB4B ACYP2 CD70 ITPR2 SPTLC2 PFKFB2 VPS4B METTL18 TRPV3 LYRM2 PHF12 NMRK1 AADACL3 ECE1 NFS1 EDAR HDAC3 MYOF BTNL3 GLB1L CCRL2 CCDC136 NAT8 NDUFC2 VLDLR TRPM5 QRSL1 IL4R TRAF4 NMNAT3 LRIG3 AKAP8L KCNJ1 ASXL3 LIPA NOTCH2 TNFRSF11A PIKFYVE DPYD SLC4A2 PLA1A TADA2A SCNN1D LIPT2 PCDH18 TXK TLR4 GOT2 ADCY1 PTPRT HSD17B13 CACNG8 APC CD96 CBR4 MTA1 CACNG1 MGST2 SLC37A1 PIGQ EDA EPHA3 TSPAN7 GJB4 EDEM1 GRIN3A PKDCC PGLS PDE6A PPA1 RAB11A HS3ST3A1 CA11 GAK UBA7 PHF19 HYAL1 SLC5A2 CALM1 PLCL1 CDH15 CDON PTPRZ1 TNFSF4 ING4 CHKA FASTKD1 CLDN16 MUCL3 KCTD19 PLPPR5 PGLYRP1 PPM1E RNF130 MOCS1 MAN2B1 PRKAR1B CDH11 ITGAE VRK1 MSH6 MAVS ENPP1 VDAC1 NAXE SUV39H1 CDH16 IBTK TCN2 PTPRD NEK6 STK25 FCRL6 MUTYH FYN COX8C MBL2 UGT1A8 H6PD DGKD GAPDH PIGH AKR1B15 POLR2E SLC9A5 WARS2 MKNK2 ALDOA SLC22A3 CLK2 RPS14 PRKCH IL17RE CYP26C1 MTIF2 KCTD18 XBP1 GLDC GUK1 PSMB2 SRM HDDC2 TRMT2B SDK2 PILRA HLA-DOA PRRG2 NDUFB9 ARSJ BMPR1B C5 PILRB CYYR1 SPAM1 CABLES2 ERBB2 FCER2 IL22RA1 KCTD9 NUP210L FKBP14 FCGR2B LIPJ TRPM2 ABCB5 CATSPERG TARS3 PHB2 ABCD1 MAN1A1 PIK3CB HSD11B2 CERS1 ACSF2 PWWP2B GSK3A CARD11 SLC12A3 NOMO2 ROBO1 CCNB3 MLLT1 CLDND2 PCDH9 METTL3 TBK1 HHLA2 JPH3 DNAJC11 MICU2 CADM3 KMT2E CSF2RA DDR1 PKN1 PRMT5 MYORG IL1R1 NEK8 KYAT1 HHATL CKMT1B BIRC6 KCNJ15 HPDL SLC35B4 NME7 GGT6 SLC13A4 GLRA1 CYP2W1 BLCAP MRPL28 PLCXD2 ITM2B DSC2 SMPDL3B MRPL54 ACOT9 GALNT4 SRPK1 SLC25A44 FCGR2A CDK12 TMEM11 SLC25A2 PRP4K MOB1B ATP23 PKM QTRT1 CACNA1C PRKAB1 FAH PHYKPL PRRG4 TNKS2 KCNN4 CLP1 OR10A2 NCEH1 NUDT13 NIPSNAP3A UPP1 STK36 KCTD15 CTPS2 NDUFA2 TNFRSF18 EBPL CCNO AMPD3 ZBED5 VAMP7 DPEP2 RMND1 ALDH5A1 NPRL2 NUDT18 PTPRC SLC25A51 KCNK16 SLC12A8 RYK CHCHD4 SLC4A8 CCNL2 ATP6V1H GBA1 SPRY4 RYR3 IDI2 RPS6KC1 CEACAM16 CDIPT OR7E24 BCO1 ABL2 KL TMEM223 SLC39A10 PTS CDK5R1 KCTD16 SLC2A13 PARP1 KRAS PCDH1 CDKL1 UGT2B4 HCRT PGAM4 UMOD TIMCC PAQR5 IGF2R GNPDA2 HSD17B6 CYP2D6 NAA35 ITGAX PAICS PTTG1IP LIPE EPHB3 GPD2 DAO PLA2G4A YPEL2 MTRF1 IGSF11 DCHS1 P2RX7 RUVBL2 SLC34A2 PLCL2 ABO CHST1 CEACAM7 MTHFD2 FTCD ANPEP IP6K1 LRRC4 LIMK2 PAQR8 GXYLT2 CCNE1 KDM5A MTERF1 MTFMT CD3D NCR3 SLC35E2B MRPL42 ELOVL7 GMFG PDP1 NINJ2 SLC9A7 DDX28 BDH1 CCDC90B MAP4K4 LPGAT1 GK2 LY6E AMY2B BLOC1S1 PI4KA PYCR3 RAD54L2 CDK6 FDXACB1 TBCK CHCHD3 CTNS HADH OPA3 ATP6AP1 LDLR SLC16A1 UGT2A3 LRFN2 ENDOG IPMK BHMT2 CHRNB3 BTN3A3 IK ADGRV1 SLC22A5 GHITM NME2 IHH MCUR1 SLC26A9 ABHD3 TACSTD2 IFNAR1 JTB ALDH1L2 FMO2 CA14 PRIMA1 HAT1

Column: EMMM-13-e14351-s001.xlsx-Overlapped_genes-38_common_elements_in_barcodes_wo_srf_and_Up-reg_IR_CR
Caption: Sorafenib resistance, and a total of 1,072 genes were identified (Appendix Fig S1E; Dataset **[Link]**)  Dataset EV3  Click here for additional data file
Genes (38): MTHFD2 NOTCH2 SLC30A4 PPM1E WWTR1 SLC38A5 PHGDH AMPD3 DDR1 RGCC KCNN4 IDS SLC12A6 KCTD16 ECE1 PRKAB1 PLCD3 LIPA CCDC90B CYP2S1 SPTLC2 VLDLR ACADL CAV1 MYOF CCNO FADS3 ITGA4 ARSI RMND1 PDE6A ALDH1L2 BCL2 TXK RUNX1 SLC25A12 PRKCA IQGAP1
